Paper: PMC3836776 (part 10 of 16)
Source: Rummagene, which extracts columns of genes from supplementary tables. Genes are given as human symbols even where the study used another organism, and not in the table's order.

Column: pone.0079886.s007.xlsx-Upregulated_miRNAs-Unnamed_431
Caption: **Data S7**  List of predicted targets of differentially regulated miRNAs using miRecords and Targetscan software. (XLSX)  Click here for additional data file
Genes (12): ANGEL1, APLN, FSTL5, KPNA6, LPGAT1, PALLD, RAN, TLE4, TMEM163, TNRC6B, URI1, WDR1

Column: pone.0079886.s007.xlsx-Upregulated_miRNAs-Unnamed_432
Caption: **Data S7**  List of predicted targets of differentially regulated miRNAs using miRecords and Targetscan software. (XLSX)  Click here for additional data file
Genes (12): CNR1, CRK, GABRA1, JPT1, LGI1, MECP2, MOB4, OTUB1, SLC9A6, SOX6, TGFBR2, UBAP1

Column: pone.0079886.s007.xlsx-Upregulated_miRNAs-Unnamed_433
Caption: **Data S7**  List of predicted targets of differentially regulated miRNAs using miRecords and Targetscan software. (XLSX)  Click here for additional data file
Genes (12): ABCA1, CCDC28A, GABRB3, ILF3, JPT1, KIF23, KLF3, SIDT1, ST8SIA4, TAL1, TENT5A, TENT5C

Column: pone.0079886.s007.xlsx-Upregulated_miRNAs-Unnamed_434
Caption: **Data S7**  List of predicted targets of differentially regulated miRNAs using miRecords and Targetscan software. (XLSX)  Click here for additional data file
Genes (12): ARL4C, BCL11B, BNC2, CHST15, HES1, HEY2, HNRNPF, LHX8, NHLH1, PHF20, PPP2R3A, SNRK

Column: pone.0079886.s007.xlsx-Upregulated_miRNAs-Unnamed_435
Caption: **Data S7**  List of predicted targets of differentially regulated miRNAs using miRecords and Targetscan software. (XLSX)  Click here for additional data file
Genes (12): ARL4A, ATXN1, CFL2, DOCK4, GCC2, GSKIP, LRRFIP2, NPTN, PAX4, SPATA2, TENT5C, VPS26A

Column: pone.0079886.s007.xlsx-Upregulated_miRNAs-Unnamed_436
Caption: **Data S7**  List of predicted targets of differentially regulated miRNAs using miRecords and Targetscan software. (XLSX)  Click here for additional data file
Genes (12): BAZ2A, EVI5, GPR83, KBTBD4, KIF23, NFAT5, RNF125, TIMP3, TNIP1, TOPORS, VAV3, ZDHHC7

Column: pone.0079886.s007.xlsx-Upregulated_miRNAs-Unnamed_437
Caption: **Data S7**  List of predicted targets of differentially regulated miRNAs using miRecords and Targetscan software. (XLSX)  Click here for additional data file
Genes (12): ARID4B, BAZ2B, CLOCK, DLC1, EGR2, GRIA2, RASL12, RTN3, SINHCAF, STYX, TMEM255A, ZFYVE9

Column: pone.0079886.s007.xlsx-Upregulated_miRNAs-Unnamed_438
Caption: **Data S7**  List of predicted targets of differentially regulated miRNAs using miRecords and Targetscan software. (XLSX)  Click here for additional data file
Genes (12): DNAJB1, HBEGF, ISOC1, KIF3B, MEX3C, MTF1, PAFAH1B1, RAB14, RASGEF1A, SP3, SSX2IP, VSIR

Column: pone.0079886.s007.xlsx-Upregulated_miRNAs-Unnamed_439
Caption: **Data S7**  List of predicted targets of differentially regulated miRNAs using miRecords and Targetscan software. (XLSX)  Click here for additional data file
Genes (12): CDV3, EPB41L4B, HDAC8, LDLR, MAP3K5, OSBPL8, SLC24A4, SRSF6, TBX3, UBE2J1, WDR37, YTHDF2

Column: pone.0079886.s007.xlsx-Upregulated_miRNAs-Unnamed_440
Caption: **Data S7**  List of predicted targets of differentially regulated miRNAs using miRecords and Targetscan software. (XLSX)  Click here for additional data file
Genes (12): ARIH2, CALCR, JADE2, KLF15, MED13L, MTF1, PPIP5K2, PPP3CA, PPT2, ST8SIA2, UBE2Q1, ZNF367

Column: pone.0079886.s007.xlsx-Upregulated_miRNAs-Unnamed_441
Caption: **Data S7**  List of predicted targets of differentially regulated miRNAs using miRecords and Targetscan software. (XLSX)  Click here for additional data file
Genes (12): ANGEL1, ARL5A, CACUL1, HDAC4, HNF4G, MDGA2, PPP3R1, RNF6, SIDT1, SLC9A6, SUZ12, TRIM46

Column: pone.0079886.s007.xlsx-Upregulated_miRNAs-Unnamed_442
Caption: **Data S7**  List of predicted targets of differentially regulated miRNAs using miRecords and Targetscan software. (XLSX)  Click here for additional data file
Genes (12): ARMC8, ARPP19, CAPN15, CELF6, CHAF1A, HNRNPR, METTL17, MINK1, MOB4, PHLDA1, RARB, SNRK

Column: pone.0079886.s007.xlsx-Upregulated_miRNAs-Unnamed_443
Caption: **Data S7**  List of predicted targets of differentially regulated miRNAs using miRecords and Targetscan software. (XLSX)  Click here for additional data file
Genes (11): AKT3, ATP2B2, CAMSAP1, CBX1, CNOT6, HOXA11, KLHL2, LRRFIP2, MINK1, PCGF2, RBL2

Column: pone.0079886.s007.xlsx-Upregulated_miRNAs-Unnamed_444
Caption: **Data S7**  List of predicted targets of differentially regulated miRNAs using miRecords and Targetscan software. (XLSX)  Click here for additional data file
Genes (10): CALM1, COPS7A, E2F1, ERC2, GPM6B, LMO3, NHLH1, NOVA1, RASSF2, RNF167

Column: pone.0079886.s007.xlsx-Upregulated_miRNAs-Unnamed_445
Caption: **Data S7**  List of predicted targets of differentially regulated miRNAs using miRecords and Targetscan software. (XLSX)  Click here for additional data file
Genes (11): BCL2L11, CPSF6, GPR6, HDAC4, KCND1, MECP2, NR4A2, RAP1B, SMAD5, WBP11, WIPI2

Column: pone.0079886.s007.xlsx-Upregulated_miRNAs-Unnamed_446
Caption: **Data S7**  List of predicted targets of differentially regulated miRNAs using miRecords and Targetscan software. (XLSX)  Click here for additional data file
Genes (11): CAMSAP1, CD164, GABPB2, HAS2, IGF2BP2, KCNJ13, MAGI3, NBEA, NR4A2, UBE2W, WSB1

Column: pone.0079886.s007.xlsx-Upregulated_miRNAs-Unnamed_447
Caption: **Data S7**  List of predicted targets of differentially regulated miRNAs using miRecords and Targetscan software. (XLSX)  Click here for additional data file
Genes (11): GPR6, HMGB3, KBTBD2, KRAS, MINK1, MLEC, NR4A2, PFKFB3, PHF19, ST8SIA3, TCERG1

Column: pone.0079886.s007.xlsx-Upregulated_miRNAs-Unnamed_448
Caption: **Data S7**  List of predicted targets of differentially regulated miRNAs using miRecords and Targetscan software. (XLSX)  Click here for additional data file
Genes (11): ATG13, CALM1, ERC2, FGFR1, FNBP1L, HAS2, KIF5A, NR4A3, PPARA, TRIM33, ZC3H12C

Column: pone.0079886.s007.xlsx-Upregulated_miRNAs-Unnamed_449
Caption: **Data S7**  List of predicted targets of differentially regulated miRNAs using miRecords and Targetscan software. (XLSX)  Click here for additional data file
Genes (10): BMPR2, DLX3, FAM171A1, KIF5A, KIT, NBL1, NR4A3, SLC2A3, TXNDC12, WIPI2

Column: pone.0079886.s007.xlsx-Upregulated_miRNAs-Unnamed_450
Caption: **Data S7**  List of predicted targets of differentially regulated miRNAs using miRecords and Targetscan software. (XLSX)  Click here for additional data file
Genes (10): ADAMTS5, ADGRL2, CHRM2, KLF13, KLF9, MTMR10, MYCN, PDPR, WSB1, YES1

Column: pone.0079886.s007.xlsx-Upregulated_miRNAs-Unnamed_451
Caption: **Data S7**  List of predicted targets of differentially regulated miRNAs using miRecords and Targetscan software. (XLSX)  Click here for additional data file
Genes (11): ABCA1, ASH1L, CCNT2, CRYBG3, FGFR1, KRT80, MYCN, NFIB, RELN, YES1, ZIC2

Column: pone.0079886.s007.xlsx-Upregulated_miRNAs-Unnamed_452
Caption: **Data S7**  List of predicted targets of differentially regulated miRNAs using miRecords and Targetscan software. (XLSX)  Click here for additional data file
Genes (11): ACTR1A, CLOCK, CNTNAP2, ELL, EPAS1, LARP1B, POU3F2, PPP2R5E, SMAD5, SMAD6, TPPP3

Column: pone.0079886.s007.xlsx-Upregulated_miRNAs-Unnamed_453
Caption: **Data S7**  List of predicted targets of differentially regulated miRNAs using miRecords and Targetscan software. (XLSX)  Click here for additional data file
Genes (10): ANKRD9, FAT2, LHX3, MYF5, PRKAA1, RBM6, RELL1, SLC6A8, ST8SIA2, UBE2J1

Column: pone.0079886.s007.xlsx-Upregulated_miRNAs-Unnamed_454
Caption: **Data S7**  List of predicted targets of differentially regulated miRNAs using miRecords and Targetscan software. (XLSX)  Click here for additional data file
Genes (9): AGFG2, CAV1, FRMD6, HDAC4, ISOC1, KLF10, LMX1A, PSME3, TNFAIP3

Column: pone.0079886.s007.xlsx-Upregulated_miRNAs-Unnamed_455
Caption: **Data S7**  List of predicted targets of differentially regulated miRNAs using miRecords and Targetscan software. (XLSX)  Click here for additional data file
Genes (9): AGFG2, ARPP21, ATP2B2, CCND2, DCAF7, DLC1, EEA1, MAP3K12, ST8SIA4

Column: pone.0079886.s007.xlsx-Upregulated_miRNAs-Unnamed_456
Caption: **Data S7**  List of predicted targets of differentially regulated miRNAs using miRecords and Targetscan software. (XLSX)  Click here for additional data file
Genes (9): ARIH2, CD69, ELAVL2, HPS5, KIF3B, PLXNC1, PPP3CA, RNF43, SMAD3

Column: pone.0079886.s007.xlsx-Upregulated_miRNAs-Unnamed_457
Caption: **Data S7**  List of predicted targets of differentially regulated miRNAs using miRecords and Targetscan software. (XLSX)  Click here for additional data file
Genes (10): BCL2L11, DYNLT5, E2F3, F3, MAF1, MED26, PCMT1, SMAD7, SOX5, ZER1

Column: pone.0079886.s007.xlsx-Upregulated_miRNAs-Unnamed_458
Caption: **Data S7**  List of predicted targets of differentially regulated miRNAs using miRecords and Targetscan software. (XLSX)  Click here for additional data file
Genes (10): DUSP8, E2F5, ERO1A, MAGI2, MAP3K4, PTPN21, PURA, REEP3, SLC9A6, USP3

Column: pone.0079886.s007.xlsx-Upregulated_miRNAs-Unnamed_459
Caption: **Data S7**  List of predicted targets of differentially regulated miRNAs using miRecords and Targetscan software. (XLSX)  Click here for additional data file
Genes (9): ABHD2, BCL2L11, FLT1, IVNS1ABP, MAPT, MICU1, NFAT5, SOX21, STARD7

Column: pone.0079886.s007.xlsx-Upregulated_miRNAs-Unnamed_460
Caption: **Data S7**  List of predicted targets of differentially regulated miRNAs using miRecords and Targetscan software. (XLSX)  Click here for additional data file
Genes (8): DUSP2, EPHA7, FASTK, HLF, SEMA3A, ST6GALNAC3, STAT5B, TOX

Column: pone.0079886.s007.xlsx-Upregulated_miRNAs-Unnamed_461
Caption: **Data S7**  List of predicted targets of differentially regulated miRNAs using miRecords and Targetscan software. (XLSX)  Click here for additional data file
Genes (8): ANK2, CBX1, ELAPOR1, MTMR3, MYEF2, PITPNA, WBP2, ZBTB6

Column: pone.0079886.s007.xlsx-Upregulated_miRNAs-Unnamed_462
Caption: **Data S7**  List of predicted targets of differentially regulated miRNAs using miRecords and Targetscan software. (XLSX)  Click here for additional data file
Genes (10): FASTK, GLO1, MTMR3, MYO5A, POU2F3, POU4F1, REPS2, STK39, TACC1, TSPAN5

Column: pone.0079886.s007.xlsx-Upregulated_miRNAs-Unnamed_463
Caption: **Data S7**  List of predicted targets of differentially regulated miRNAs using miRecords and Targetscan software. (XLSX)  Click here for additional data file
Genes (9): ABCC5, DENR, ITPRID2, MYPN, NFAT5, SAR1B, SPATA2, TBK1, ZER1

Column: pone.0079886.s007.xlsx-Upregulated_miRNAs-Unnamed_464
Caption: **Data S7**  List of predicted targets of differentially regulated miRNAs using miRecords and Targetscan software. (XLSX)  Click here for additional data file
Genes (9): CNOT7, EEIG1, ELL, FRMD6, HDAC4, MORF4L1, NEGR1, RAB34, USP14

Column: pone.0079886.s007.xlsx-Upregulated_miRNAs-Unnamed_465
Caption: **Data S7**  List of predicted targets of differentially regulated miRNAs using miRecords and Targetscan software. (XLSX)  Click here for additional data file
Genes (10): CBFA2T3, FOXA1, INTS6, LNPEP, NEUROD2, PKIA, PSKH1, SOCS5, TSPAN14, ZNF217

Column: pone.0079886.s007.xlsx-Upregulated_miRNAs-Unnamed_466
Caption: **Data S7**  List of predicted targets of differentially regulated miRNAs using miRecords and Targetscan software. (XLSX)  Click here for additional data file
Genes (10): CRKL, EHD3, EPHA5, NFIB, NLGN1, SLC20A2, SLC2A4, SLC46A1, TRPS1, ZNF217

Column: pone.0079886.s007.xlsx-Upregulated_miRNAs-Unnamed_467
Caption: **Data S7**  List of predicted targets of differentially regulated miRNAs using miRecords and Targetscan software. (XLSX)  Click here for additional data file
Genes (10): ARMC8, DLGAP2, EPHA1, GLIS3, IGSF11, NOL4, POU3F2, SH3PXD2A, SNTB2, USP6

Column: pone.0079886.s007.xlsx-Upregulated_miRNAs-Unnamed_468
Caption: **Data S7**  List of predicted targets of differentially regulated miRNAs using miRecords and Targetscan software. (XLSX)  Click here for additional data file
Genes (9): ETF1, FRS2, HAS2, LEMD3, POLR3G, PSME3, SETD7, SLC6A8, UBE3C

Column: pone.0079886.s007.xlsx-Upregulated_miRNAs-Unnamed_469
Caption: **Data S7**  List of predicted targets of differentially regulated miRNAs using miRecords and Targetscan software. (XLSX)  Click here for additional data file
Genes (10): EIF4G2, KLHL20, MYB, NR3C1, PDGFRA, PPIL1, PPP6R2, RNF41, RPS6KA5, SYT1

Column: pone.0079886.s007.xlsx-Upregulated_miRNAs-Unnamed_470
Caption: **Data S7**  List of predicted targets of differentially regulated miRNAs using miRecords and Targetscan software. (XLSX)  Click here for additional data file
Genes (10): BAG5, CACNA1C, CCDC6, DLGAP2, GBF1, KLF10, NRXN2, PITPNA, SHANK2, TMUB2

Column: pone.0079886.s007.xlsx-Upregulated_miRNAs-Unnamed_471
Caption: **Data S7**  List of predicted targets of differentially regulated miRNAs using miRecords and Targetscan software. (XLSX)  Click here for additional data file
Genes (10): ADGRL2, AKT3, BRINP2, FNDC3A, PAPPA, PDGFRA, PKN2, SLC1A2, SPAG7, ST8SIA4

Column: pone.0079886.s007.xlsx-Upregulated_miRNAs-Unnamed_472
Caption: **Data S7**  List of predicted targets of differentially regulated miRNAs using miRecords and Targetscan software. (XLSX)  Click here for additional data file
Genes (10): BCL2L2, COG3, CRKL, DENND11, DNAJA2, HSPG2, PAX6, PITPNA, RNF2, USP6

Column: pone.0079886.s007.xlsx-Upregulated_miRNAs-Unnamed_473
Caption: **Data S7**  List of predicted targets of differentially regulated miRNAs using miRecords and Targetscan software. (XLSX)  Click here for additional data file
Genes (10): HAS2, KIAA0513, MAP3K12, MAT2A, NAMPT, POU3F2, SHC4, TSG101, U2SURP, ZFPM2

Column: pone.0079886.s007.xlsx-Upregulated_miRNAs-Unnamed_474
Caption: **Data S7**  List of predicted targets of differentially regulated miRNAs using miRecords and Targetscan software. (XLSX)  Click here for additional data file
Genes (10): CD164, EPHA7, KIAA1217, MACF1, MAP3K12, MYB, PCDH8, RASSF2, TACC1, ZNF697

Column: pone.0079886.s007.xlsx-Upregulated_miRNAs-Unnamed_475
Caption: **Data S7**  List of predicted targets of differentially regulated miRNAs using miRecords and Targetscan software. (XLSX)  Click here for additional data file
Genes (10): BACE1, CALM1, ETF1, IRF1, PCGF5, PCMT1, SERTAD2, SYNE2, TGOLN2, ZER1

Column: pone.0079886.s007.xlsx-Upregulated_miRNAs-Unnamed_476
Caption: **Data S7**  List of predicted targets of differentially regulated miRNAs using miRecords and Targetscan software. (XLSX)  Click here for additional data file
Genes (10): ACOX1, CBX6, DAZAP2, FBXO8, HSPG2, PCNP, PPARA, RABEP1, SOCS6, SOX5

Column: pone.0079886.s007.xlsx-Upregulated_miRNAs-Unnamed_477
Caption: **Data S7**  List of predicted targets of differentially regulated miRNAs using miRecords and Targetscan software. (XLSX)  Click here for additional data file
Genes (10): AGO1, ANKRD28, BAHD1, GLUD2, NUAK1, PCSK1, PKNOX1, POU3F2, PTPN21, RAB30

Column: pone.0079886.s007.xlsx-Upregulated_miRNAs-Unnamed_478
Caption: **Data S7**  List of predicted targets of differentially regulated miRNAs using miRecords and Targetscan software. (XLSX)  Click here for additional data file
Genes (10): ADGRL3, HBP1, KPNA2, MACF1, NPTN, PCSK7, PDIA6, SBDS, SCN1A, ZDHHC1

Column: pone.0079886.s007.xlsx-Upregulated_miRNAs-Unnamed_479
Caption: **Data S7**  List of predicted targets of differentially regulated miRNAs using miRecords and Targetscan software. (XLSX)  Click here for additional data file
Genes (10): BACE1, FGD1, FLT1, FNBP4, FNDC3A, FOXO4, PDE4D, PXDN, RBM6, STAT5B

Column: pone.0079886.s007.xlsx-Upregulated_miRNAs-Unnamed_480
Caption: **Data S7**  List of predicted targets of differentially regulated miRNAs using miRecords and Targetscan software. (XLSX)  Click here for additional data file
Genes (10): ARHGEF18, CCND2, CD2AP, FAM8A1, G3BP2, PCDHA2, PGBD5, SYBU, SYPL1, WBP2

Column: pone.0079886.s007.xlsx-Upregulated_miRNAs-Unnamed_481
Caption: **Data S7**  List of predicted targets of differentially regulated miRNAs using miRecords and Targetscan software. (XLSX)  Click here for additional data file
Genes (10): CHORDC1, DSTYK, E2F5, EPHA7, FERMT2, LIMK1, MAGI2, OSBPL10, RTKN2, STK39

Column: pone.0079886.s007.xlsx-Upregulated_miRNAs-Unnamed_482
Caption: **Data S7**  List of predicted targets of differentially regulated miRNAs using miRecords and Targetscan software. (XLSX)  Click here for additional data file
Genes (10): AGO1, CNOT6, E2F3, ELAVL2, LMO3, PLP1, SLC2A3, TBK1, TOR1B, YWHAG

Column: pone.0079886.s007.xlsx-Upregulated_miRNAs-Unnamed_483
Caption: **Data S7**  List of predicted targets of differentially regulated miRNAs using miRecords and Targetscan software. (XLSX)  Click here for additional data file
Genes (9): ATL3, CD2AP, CD69, DUSP8, FOXP2, KCNJ10, MGAT4A, NME7, POMGNT1

Column: pone.0079886.s007.xlsx-Upregulated_miRNAs-Unnamed_484
Caption: **Data S7**  List of predicted targets of differentially regulated miRNAs using miRecords and Targetscan software. (XLSX)  Click here for additional data file
Genes (9): AGO1, C2CD2, CCND2, ITGB8, NR2E3, PLPP7, RYBP, SCYL3, TNPO2

Column: pone.0079886.s007.xlsx-Upregulated_miRNAs-Unnamed_485
Caption: **Data S7**  List of predicted targets of differentially regulated miRNAs using miRecords and Targetscan software. (XLSX)  Click here for additional data file
Genes (9): CCSER2, LDLRAP1, MGAT4A, MMD, PCDHAC2, PPP1R15B, RCC2, SOCS5, SUCO

Column: pone.0079886.s007.xlsx-Upregulated_miRNAs-Unnamed_486
Caption: **Data S7**  List of predicted targets of differentially regulated miRNAs using miRecords and Targetscan software. (XLSX)  Click here for additional data file
Genes (9): FXR1, GPN1, LHX6, MINK1, MRTFB, PCDHA1, PUM1, RYBP, XRN1

Column: pone.0079886.s007.xlsx-Upregulated_miRNAs-Unnamed_487
Caption: **Data S7**  List of predicted targets of differentially regulated miRNAs using miRecords and Targetscan software. (XLSX)  Click here for additional data file
Genes (9): BNIP2, CCNJ, DCAF8, MAGI1, MAPRE1, NUP50, PCDHA10, PURB, TRPS1

Column: pone.0079886.s007.xlsx-Upregulated_miRNAs-Unnamed_488
Caption: **Data S7**  List of predicted targets of differentially regulated miRNAs using miRecords and Targetscan software. (XLSX)  Click here for additional data file
Genes (7): BAMBI, DAZAP2, MMD, PCDHA11, RAPGEF6, SLC9A6, UBE2J1

Column: pone.0079886.s007.xlsx-Upregulated_miRNAs-Unnamed_489
Caption: **Data S7**  List of predicted targets of differentially regulated miRNAs using miRecords and Targetscan software. (XLSX)  Click here for additional data file
Genes (9): EFCAB14, FLT1, PCDHA1, RCC2, SHANK2, SLC39A10, SPTLC1, TBC1D9, TLL1

Column: pone.0079886.s007.xlsx-Upregulated_miRNAs-Unnamed_490
Caption: **Data S7**  List of predicted targets of differentially regulated miRNAs using miRecords and Targetscan software. (XLSX)  Click here for additional data file
Genes (9): ARHGAP26, GRB2, KCNJ10, KDM2A, POLR3F, RB1CC1, RGPD5, USP25, YOD1

Column: pone.0079886.s007.xlsx-Upregulated_miRNAs-Unnamed_491
Caption: **Data S7**  List of predicted targets of differentially regulated miRNAs using miRecords and Targetscan software. (XLSX)  Click here for additional data file
Genes (9): ATAT1, BAZ2A, EFCAB14, FOXJ2, KLF11, RHOQ, SLMAP, SNTB2, UBE2W

Column: pone.0079886.s007.xlsx-Upregulated_miRNAs-Unnamed_492
Caption: **Data S7**  List of predicted targets of differentially regulated miRNAs using miRecords and Targetscan software. (XLSX)  Click here for additional data file
Genes (9): ANKRD28, ATG9A, CDC42EP2, HIGD1A, PPP6R3, RIMS3, RSBN1, TESK2, TSC22D2

Column: pone.0079886.s007.xlsx-Upregulated_miRNAs-Unnamed_493
Caption: **Data S7**  List of predicted targets of differentially regulated miRNAs using miRecords and Targetscan software. (XLSX)  Click here for additional data file
Genes (9): BACE1, HMGA2, JAK1, MEX3C, PLEKHM1, SLC35A2, STK38, TAF5, TMEM127

Column: pone.0079886.s007.xlsx-Upregulated_miRNAs-Unnamed_494
Caption: **Data S7**  List of predicted targets of differentially regulated miRNAs using miRecords and Targetscan software. (XLSX)  Click here for additional data file
Genes (8): FOXJ2, INA, LPGAT1, MACF1, NEUROD1, RNF38, SLC30A3, TLE4

Column: pone.0079886.s007.xlsx-Upregulated_miRNAs-Unnamed_495
Caption: **Data S7**  List of predicted targets of differentially regulated miRNAs using miRecords and Targetscan software. (XLSX)  Click here for additional data file
Genes (9): ADAMTS5, AP2B1, BACE1, JOSD1, MAP3K3, RNF4, SOX5, VLDLR, YOD1

Column: pone.0079886.s007.xlsx-Upregulated_miRNAs-Unnamed_496
Caption: **Data S7**  List of predicted targets of differentially regulated miRNAs using miRecords and Targetscan software. (XLSX)  Click here for additional data file
Genes (9): AGO1, ARHGEF18, CLASRP, FNDC3A, PAK1, RTF1, RUFY2, SPTBN2, TRPV6

Column: pone.0079886.s007.xlsx-Upregulated_miRNAs-Unnamed_497
Caption: **Data S7**  List of predicted targets of differentially regulated miRNAs using miRecords and Targetscan software. (XLSX)  Click here for additional data file
Genes (9): CSDE1, LCP1, RUNX1T1, RYBP, SLITRK3, SOBP, TLE4, TRIM36, ZFYVE26

Column: pone.0079886.s007.xlsx-Upregulated_miRNAs-Unnamed_498
Caption: **Data S7**  List of predicted targets of differentially regulated miRNAs using miRecords and Targetscan software. (XLSX)  Click here for additional data file
Genes (9): AHCTF1, GGA2, IRF1, M6PR, PHLDA3, PXDN, RXRA, WWP1, ZHX2

Column: pone.0079886.s007.xlsx-Upregulated_miRNAs-Unnamed_499
Caption: **Data S7**  List of predicted targets of differentially regulated miRNAs using miRecords and Targetscan software. (XLSX)  Click here for additional data file
Genes (8): BCL11A, CNOT6, FOXJ3, G3BP2, NUP50, PAF1, SEPHS2, ZNF532

Column: pone.0079886.s007.xlsx-Upregulated_miRNAs-Unnamed_500
Caption: **Data S7**  List of predicted targets of differentially regulated miRNAs using miRecords and Targetscan software. (XLSX)  Click here for additional data file
Genes (8): CPEB4, MAGI2, NR2C2, SERBP1, TRAPPC14, UBFD1, WDFY3, ZHX1

Column: pone.0079886.s007.xlsx-Upregulated_miRNAs-Unnamed_501
Caption: **Data S7**  List of predicted targets of differentially regulated miRNAs using miRecords and Targetscan software. (XLSX)  Click here for additional data file
Genes (8): ARHGAP12, ARHGEF3, ARMC8, KMT5A, LYPLA2, PHLPP2, SCN9A, TBL1X

Column: pone.0079886.s007.xlsx-Upregulated_miRNAs-Unnamed_502
Caption: **Data S7**  List of predicted targets of differentially regulated miRNAs using miRecords and Targetscan software. (XLSX)  Click here for additional data file
Genes (7): CCDC88C, CCNT2, GPN1, MYT1L, PCDHA4, SFPQ, TBC1D9

Column: pone.0079886.s007.xlsx-Upregulated_miRNAs-Unnamed_503
Caption: **Data S7**  List of predicted targets of differentially regulated miRNAs using miRecords and Targetscan software. (XLSX)  Click here for additional data file
Genes (7): ACOX1, ARHGEF11, CORO1C, DERL2, EZH1, PTGFRN, SRSF1

Column: pone.0079886.s007.xlsx-Upregulated_miRNAs-Unnamed_504
Caption: **Data S7**  List of predicted targets of differentially regulated miRNAs using miRecords and Targetscan software. (XLSX)  Click here for additional data file
Genes (7): GRIN1, KLF9, PCDHA7, PLEKHM1, SAR1B, SLC25A16, SREK1

Column: pone.0079886.s007.xlsx-Upregulated_miRNAs-Unnamed_505
Caption: **Data S7**  List of predicted targets of differentially regulated miRNAs using miRecords and Targetscan software. (XLSX)  Click here for additional data file
Genes (7): EMSY, GATAD2B, LPGAT1, PPP2R1A, SH3GL2, SLC7A8, SOBP

Column: pone.0079886.s007.xlsx-Upregulated_miRNAs-Unnamed_506
Caption: **Data S7**  List of predicted targets of differentially regulated miRNAs using miRecords and Targetscan software. (XLSX)  Click here for additional data file
Genes (6): JOSD1, SEMA4B, SH3TC2, SNX29, STRIP2, TRAPPC14

Column: pone.0079886.s007.xlsx-Upregulated_miRNAs-Unnamed_507
Caption: **Data S7**  List of predicted targets of differentially regulated miRNAs using miRecords and Targetscan software. (XLSX)  Click here for additional data file
Genes (6): ARHGAP12, BMPR2, FAT2, FNDC3A, MAPRE1, SIX4

Column: pone.0079886.s007.xlsx-Upregulated_miRNAs-Unnamed_508
Caption: **Data S7**  List of predicted targets of differentially regulated miRNAs using miRecords and Targetscan software. (XLSX)  Click here for additional data file
Genes (6): EREG, SKIL, TP53INP1, UBE2W, USP31, ZHX2

Column: pone.0079886.s007.xlsx-Upregulated_miRNAs-Unnamed_509
Caption: **Data S7**  List of predicted targets of differentially regulated miRNAs using miRecords and Targetscan software. (XLSX)  Click here for additional data file
Genes (6): ANKRD50, ELAVL1, PREX1, RSBN1, SLC19A2, SQSTM1

Column: pone.0079886.s007.xlsx-Upregulated_miRNAs-Unnamed_510
Caption: **Data S7**  List of predicted targets of differentially regulated miRNAs using miRecords and Targetscan software. (XLSX)  Click here for additional data file
Genes (6): ADAM9, ANK2, FOXJ2, PAK5, SLC30A4, UBE2L3

Column: pone.0079886.s007.xlsx-Upregulated_miRNAs-Unnamed_511
Caption: **Data S7**  List of predicted targets of differentially regulated miRNAs using miRecords and Targetscan software. (XLSX)  Click here for additional data file
Genes (6): C1orf210, EPAS1, MYT1L, S1PR1, SLC31A2, YOD1

Column: pone.0079886.s007.xlsx-Upregulated_miRNAs-Unnamed_512
Caption: **Data S7**  List of predicted targets of differentially regulated miRNAs using miRecords and Targetscan software. (XLSX)  Click here for additional data file
Genes (6): ARHGAP26, CELSR2, LMO3, PAK5, SMARCE1, VCL

Column: pone.0079886.s007.xlsx-Upregulated_miRNAs-Unnamed_513
Caption: **Data S7**  List of predicted targets of differentially regulated miRNAs using miRecords and Targetscan software. (XLSX)  Click here for additional data file
Genes (6): C2CD2, CYP26B1, EIF3J, MIEF1, PCDHAC1, S1PR1

Column: pone.0079886.s007.xlsx-Upregulated_miRNAs-Unnamed_514
Caption: **Data S7**  List of predicted targets of differentially regulated miRNAs using miRecords and Targetscan software. (XLSX)  Click here for additional data file
Genes (6): CAPN15, FEM1C, PCDHA11, SLC2A4RG, SNAP25, SSC4D

Column: pone.0079886.s007.xlsx-Upregulated_miRNAs-Unnamed_515
Caption: **Data S7**  List of predicted targets of differentially regulated miRNAs using miRecords and Targetscan software. (XLSX)  Click here for additional data file
Genes (6): DCAF10, DNAJB6, HIF1A, PCDHA13, RUNX1, SOAT1

Column: pone.0079886.s007.xlsx-Upregulated_miRNAs-Unnamed_516
Caption: **Data S7**  List of predicted targets of differentially regulated miRNAs using miRecords and Targetscan software. (XLSX)  Click here for additional data file
Genes (6): FEM1C, PCDHA6, PDGFRA, SLC2A4RG, SP2, ST3GAL2

Column: pone.0079886.s007.xlsx-Upregulated_miRNAs-Unnamed_517
Caption: **Data S7**  List of predicted targets of differentially regulated miRNAs using miRecords and Targetscan software. (XLSX)  Click here for additional data file
Genes (6): E2F3, FAT2, GPRASP2, KIF26B, PITPNA, SP3

Column: pone.0079886.s007.xlsx-Upregulated_miRNAs-Unnamed_518
Caption: **Data S7**  List of predicted targets of differentially regulated miRNAs using miRecords and Targetscan software. (XLSX)  Click here for additional data file
Genes (6): CD69, EIF2S1, EPAS1, NPLOC4, PKN2, SPIN1

Column: pone.0079886.s007.xlsx-Upregulated_miRNAs-Unnamed_519
Caption: **Data S7**  List of predicted targets of differentially regulated miRNAs using miRecords and Targetscan software. (XLSX)  Click here for additional data file
Genes (6): CHAF1A, GRM1, LIMA1, SLC17A7, SRC, XRN1

Column: pone.0079886.s007.xlsx-Upregulated_miRNAs-Unnamed_520
Caption: **Data S7**  List of predicted targets of differentially regulated miRNAs using miRecords and Targetscan software. (XLSX)  Click here for additional data file
Genes (6): ARID4B, CCNJ, FBXO41, MAP3K12, RSRP1, ZNF280C

Column: pone.0079886.s007.xlsx-Upregulated_miRNAs-Unnamed_521
Caption: **Data S7**  List of predicted targets of differentially regulated miRNAs using miRecords and Targetscan software. (XLSX)  Click here for additional data file
Genes (6): AKT3, ANKFY1, ANKRD50, ELL2, PAF1, TARDBP

Column: pone.0079886.s007.xlsx-Upregulated_miRNAs-Unnamed_522
Caption: **Data S7**  List of predicted targets of differentially regulated miRNAs using miRecords and Targetscan software. (XLSX)  Click here for additional data file
Genes (6): CRIM1, PLEKHA3, THAP3, YES1, ZBTB4, ZNRF1
